Paper: PMC4067063
Source: Rummagene, which extracts columns of genes from supplementary tables. Genes are given as human symbols even where the study used another organism, and not in the table's order.

Column: 1757-4749-6-24.pdf-2-Gene_symbol
Genes (11): CHAC1, CTH, DDIT4, KDM7A, KLHL24, LURAP1L, PSPH, SESN2, SLC7A11, TRIB3, ULBP1

Column: 1757-4749-6-24.pdf-3-Gene
Genes (15): CHAC1, CTH, DDIT4, ERRFI1, KDM7A, LRRFIP1, LURAP1L, LY96, MYB, PSAT1, PSPH, SESN2, SLC7A11, TSC22D3, ULBP1

Column: 1757-4749-6-24.pdf-5-Gene_symbol
Genes (28): ADA, AREG, ARRDC3, ASS1, CCNE2, CDC45, CDC6, CHAC1, EMP1, FAM3B, FANCD2, FBXO32, GABARAPL1, GDF15, GPAM, HMMR, LIX1, MILR1, MNS1, MYH7B, PMAIP1, SPC24, TCP11L2, TLR4, TRIP13, ULBP1, VEGFA, VIL1

Column: 1757-4749-6-24.pdf-6-Gene
Genes (10): SLC16A6, SLC1A4, SLC25A10, SLC25A35, SLC35D2, SLC38A4, SLC41A2, SLC5A3, SLC7A11, SLC7A5
